Source: Rummagene, which extracts columns of genes from supplementary tables. Genes are given as human symbols even where the study used another organism, and not in the table's order.

Genes (204): DCD, DSC1, TUBB, APCS, ENO3, IDH2, ERLIN2, NDRG2, LDB3, DDOST, KRT16, TMOD1, COL6A1, MAP2K1, DES, KRT17, LAMC1, NUCLEOLIN, CS, ACTN2, MYOM2, UQCRC1, PELO, KRT36, ATP2A1, PABPC4, H4C1, ARIH2, SRL, EEF1A2, HRNR, EIF3F, PDLIM3, EIF4A2, NDUFS2, GSN, KRT78, CD5L, SERPINA1, TTR, PURA, ILF2, FLOT2, FGG, EEF1A1, LPA, DCPH1, ALDOA, YBX3, APOA1, PLP1, ENO1, C1R, KRT5, RNH1, PDHX, ASPN, CFB, TRDN, CKM, COL6A3, APOE, C4B, TRIM72, DLAT, C1S, MYOM1, ACTBL2, PRSS3, SUCLA2, MBP, HSPA8, HBB, COQ6, RTCA, PGK1, DSG1, UBB, SCCPDH, ILF3, APOB, ATP5F1A, OBSCN, TPM2, VIM, CMAS, ACTG2, ORM2, COL6A2, HP, FLOT1, COBL, KRT6A, HARS2, POTEF, ACAT1, ADSS1, KRT1, UQCRC2, APOL1, PRSS1, HPR, TUBB4B, MYOT, ALB, TUBA1B, AZGP1, TRIM21, TUBA3C, KRT2, C4A, A2M, ITIH4, MYH4, C4BPA, ACTB, C1QC, C3, POTEI, KRT31, PYGM, STAU2, PKM, PON1, ASS1, TMOD4, DCN, SYNM, HADHB, PSMC5, ATP2A2, L2HGDH, CASQ2, DLD, ATP5F1B, PF4, FH, C4BPB, C1QA, LMCD1, HBA2, NEB, CSN1S1, NDUFV1, KRT10, EEF1G, TUBA4A, JCHAIN, NT5C1A, MYBPC2, EIF4A3, IGLL5, MYH7, FCGBP, SERPINB1, KRT6B, PADI2, ACTA1, TTN, PDHA1, C1QB, PLEC, ACADM, FHL1, FBN1, DEPTOR, PFKM, TARDBP, COQ8A, HSPA1A, ACTR1A, CFHR1, KRT9, ACTN3, RPL4, KRT14, KRT80, PLIN4, DKC1, MAP2K2, MYBPC1, MYH1, H1-4, ENO2, KRT13, HNRNPD, CFP, CASQ1, AMPD1, HSDL2, TUFM, ATP1B1, FN1, KRT73, ODC1, MYH2, MYOM3, CKMT2, FLNC, EIF4A1, KLHL22, KRT4, TGM3, ACAA2
Column: sj-xlsx-2-jnd-10.1177_22143602261487219.xlsx-combined_modified_peptide-Gene; sj-xlsx-2-jnd-10.1177_22143602261487219.xlsx-combined_protein-Gene

Genes (22): MYH1, KRT14, ACTA1, C3, TUBA3C, KRT16, CKM, PLIN4, KRT1, PRSS3, MYH2, UQCRC2, KRT2, TTN, TRIM21, C4A, PRSS1, ERLIN2, FN1, ACTB, MYH7, NT5C1A
Column: sj-xlsx-2-jnd-10.1177_22143602261487219.xlsx-combined_site_RK_14_0156-Gene

Paper: PMC13538286
